Paper: PMC10339787
Source: Rummagene, which extracts columns of genes from supplementary tables. Genes are given as human symbols even where the study used another organism, and not in the table's order.

Column: nn2c09222_si_001.pdf-5-Unnamed_0
Caption: nn2c09222_si_001.pdf
Genes (21): ARF6 DIAPH3 HGS HNRNPA2B1 HPSE HSPA4 HSPBP1 ICAM1 ITGA6 LIMK1 RAB23 RAB27A RAB35 ROCK1 SMPD2 SMPD4 SMPDL3A SNF8 STX1A TSG101 VTA1

Column: nn2c09222_si_001.pdf-6-RAB31
Caption: nn2c09222_si_001.pdf
Genes (38): AKT1 ANO6 ANXA11 ANXA6 ATG12 CAV1 CD44 CD63 CD9 CFL1 CHMP2A CHMP4B DLL4 EPHA1 FLOT1 FLOT2 ITGA5 LAMP1 LAMP2 LYN MAP2K4 PDCD6IP POU5F1B RAB11A RAB11B RAB27B RAB2A RAB2B RAB3A RAB5A RAB5B RAB6B RHOA SDCBP SMPDL3B SNX3 STX7 VPS28

Column: nn2c09222_si_001.pdf-7-CD151
Caption: nn2c09222_si_001.pdf
Genes (21): ADAM10 ANXA4 CD81 CD82 CTNNB1 EXPH5 GJA1 HSPA5 ITGB4 ITGB5 MAP2K6 MFGE8 PROM1 SMPD1 SMPD3 SNAP25 SYT7 TSPAN8 TSPAN9 VAMP3 WLS
